Paper: PMC10214685
Gene lists read by software from the paper's tables and supplementary files (Rummagene). Names were converted to human gene symbols, whatever the organism studied; row order is not kept.

Column: 12929_2023_Article_925.nxml--SCUBE_proteins
Caption: can form homomeric or heteromeric complexes with other SCUBE proteins via EGF-like domain-mediated interactions [**2**]  Partners interacting with SCUBE members in biological and pathological processesSCUBE1SCUBE2SCUBE3BMP2PEAR1Caveolin-1VEGFR2BMP7BMPRIBBMPRIIFLT3 ligandFLT3SHHIHHPTCH1E-cadherinVEGFTGF-β1TβR-IIFGF8FGFR4BMP4BMPRIA
Genes (15): BMP2, BMP4, BMP7, FGF8, FGFR4, FLT3, IHH, KDR, PEAR1, PTCH1, SCUBE1, SCUBE2, SCUBE3, SHH, VEGFA
